Paper: PMC11607015
Source: Rummagene, which extracts columns of genes from supplementary tables. Genes are given as human symbols even where the study used another organism, and not in the table's order.

Column: 223_2024_Article_1266.nxml-Table_1-Gene
Genes (18): CCDC134, MBTPS2, CRTAP, MESD, SERPINF1, SP7, COL1A1, TENT5A, PPIB, IFITM5, CREB3L1, FKBP10, SPARC, TMEM38B, BMP1, KDELR2, WNT1, SERPINH1

Column: 223_2024_Article_1266.nxml-Table_1-Protein
Genes (14): MESD, WNT1, BMP1, MBTPS2, TENT5A, SERPINH1, FKBP10, CREB3L1, TMEM38B, CCDC134, SERPINF1, P3H1, SPARC, CRTAP
